Paper: PMC5004806
Gene lists read by software from the paper's tables and supplementary files (Rummagene). Names were converted to human gene symbols, whatever the organism studied; row order is not kept.

Column: pone.0160924.s001.xls-Human_Immunology_Panel-Unnamed_0
Caption: color-coded molecular barcodes representing the gene 519 kinase genes and 8 internal reference genes (**S1 Table**)  NanoString panel of 519 kinase genes and 8 internal reference genes.(XLS)  Click here for additional data file
Genes (532): AAK1, ABL1, ABL2, ACVR1, ACVR1B, ACVR1C, ACVR2A, ACVR2B, ACVRL1, ADCK1, ADCK2, ADCK5, AKT1, AKT2, AKT3, ALK, ALPK1, ALPK2, ALPK3, AMHR2, ANKK1, ARAF, ATM, ATR, AURKA, AURKB, AURKC, AXL, BCKDK, BCR, BLK, BMP2K, BMPR1A, BMPR1B, BMPR2, BMX, BRAF, BRD2, BRD3, BRD4, BRDT, BRSK1, BRSK2, BTK, BUB1, BUB1B, CAMK1, CAMK1D, CAMK1G, CAMK2A, CAMK2B, CAMK2D, CAMK2G, CAMK4, CAMKK1, CAMKK2, CAMKV, CASK, CCL2, CDC42BPA, CDC42BPB, CDC42BPG, CDC7, CDK1, CDK10, CDK11A, CDK12, CDK13, CDK14, CDK15, CDK16, CDK17, CDK18, CDK19, CDK2, CDK20, CDK3, CDK4, CDK5, CDK6, CDK7, CDK8, CDK9, CDKL1, CDKL2, CDKL3, CDKL4, CDKL5, CERT1, CHEK1, CHEK2, CHUK, CILK1, CIT, CLK1, CLK2, CLK3, CLK4, CLTC, COQ8A, COQ8B, CPNE3, CSF1R, CSK, CSNK1A1, CSNK1A1L, CSNK1D, CSNK1E, CSNK1G1, CSNK1G2, CSNK1G3, CSNK2A1, CSNK2A2, DAPK1, DAPK2, DAPK3, DCLK1, DCLK2, DCLK3, DDR1, DDR2, DMPK, DSTYK, DYRK1A, DYRK1B, DYRK2, DYRK3, DYRK4, EEF2K, EGFR, EIF2AK1, EIF2AK2, EIF2AK3, EIF2AK4, EPHA1, EPHA10, EPHA2, EPHA3, EPHA4, EPHA5, EPHA6, EPHA7, EPHA8, EPHB1, EPHB2, EPHB3, EPHB4, EPHB6, ERBB2, ERBB3, ERBB4, ERN1, ERN2, FASTK, FASTKD1, FASTKD2, FASTKD3, FASTKD4, FASTKD5, FER, FES, FGFR1, FGFR2, FGFR3, FGFR4, FGFRL1, FGR, FLT1, FLT3, FLT4, FRK, FYN, G6PD, GAK, GAPDH, GRK1, GRK2, GRK3, GRK4, GRK5, GRK6, GRK7, GSK3A, GSK3B, GUCY2C, GUCY2D, GUCY2F, GUSB, HASPIN, HCK, HIPK1, HIPK2, HIPK3, HIPK4, HPRT1, HSPB8, HUNK, HUS1, IGF1R, IKBKB, IKBKE, ILK, INSR, INSRR, IRAK1, IRAK2, IRAK3, IRAK4, ITK, JAK1, JAK2, JAK3, KALRN, KDR, KIT, KSR1, KSR2, LATS1, LATS2, LCK, LIMK1, LIMK2, LMTK1, LMTK2, LMTK3, LRRK1, LRRK2, LTK, LYN, MAK, MAP2K1, MAP2K2, MAP2K3, MAP2K4, MAP2K5, MAP2K6, MAP2K7, MAP3K1, MAP3K10, MAP3K11, MAP3K12, MAP3K13, MAP3K14, MAP3K15, MAP3K19, MAP3K2, MAP3K20, MAP3K3, MAP3K4, MAP3K5, MAP3K6, MAP3K7, MAP3K7CL, MAP3K8, MAP3K9, MAP4K1, MAP4K2, MAP4K3, MAP4K4, MAP4K5, MAPK1, MAPK10, MAPK11, MAPK12, MAPK13, MAPK14, MAPK15, MAPK3, MAPK4, MAPK6, MAPK7, MAPK8, MAPK9, MAPKAPK2, MAPKAPK3, MAPKAPK5, MARK1, MARK2, MARK3, MARK4, MAST1, MAST2, MAST3, MAST4, MASTL, MATK, MELK, MERTK, MET, MINK1, MKNK1, MKNK2, MLKL, MOS, MST1R, MTOR, MUSK, MYLK, MYLK2, MYLK3, MYLK4, MYO3A, MYO3B, NEK1, NEK10, NEK11, NEK2, NEK3, NEK4, NEK5, NEK6, NEK7, NEK8, NEK9, NIM1K, NLK, NPR1, NPR2, NRBP1, NRBP2, NRK, NTRK1, NTRK2, NTRK3, NUAK1, NUAK2, OBSCN, OXSR1, PAK1, PAK2, PAK3, PAK4, PAK5, PAK6, PAN3, PASK, PBK, PDGFRA, PDGFRB, PDIK1L, PDK1, PDK2, PDK3, PDK4, PDPK1, PEAK1, PGK1, PHKG1, PHKG2, PIK3R4, PIM1, PIM2, PIM3, PINK1, PKDCC, PKMYT1, PKN1, PKN2, PKN3, PLK1, PLK2, PLK3, PLK4, PNCK, POMK, PRAG1, PRKAA1, PRKAA2, PRKACA, PRKACB, PRKACG, PRKCA, PRKCB, PRKCD, PRKCE, PRKCG, PRKCH, PRKCI, PRKCQ, PRKCZ, PRKD1, PRKD2, PRKD3, PRKDC, PRKG1, PRKG2, PRKX, PRP4K, PSKH1, PSKH2, PTK2, PTK2B, PTK6, PTK7, PXK, RAF1, RET, RIOK1, RIOK2, RIOK3, RIPK1, RIPK2, RIPK3, RIPK4, RNASEL, ROCK1, ROCK2, ROR1, ROR2, ROS1, RPS6KA1, RPS6KA2, RPS6KA3, RPS6KA4, RPS6KA5, RPS6KA6, RPS6KB1, RPS6KB2, RPS6KC1, RPS6KL1, RSKR, RYK, SBK1, SBK2, SBK3, SCYL1, SCYL2, SCYL3, SDHA, SGK1, SGK2, SGK3, SIK1, SIK2, SIK3, SLK, SMG1, SNRK, SPEG, SRC, SRMS, SRPK1, SRPK2, SRPK3, STK10, STK11, STK16, STK17A, STK17B, STK24, STK25, STK26, STK3, STK31, STK32A, STK32B, STK32C, STK33, STK35, STK36, STK38, STK38L, STK39, STK4, STK40, STKLD1, STRADA, STRADB, STYK1, SYK, TAF1, TAF1L, TAOK1, TAOK2, TAOK3, TBCK, TBK1, TEC, TEK, TESK1, TESK2, TEX14, TGFBR1, TGFBR2, TIE1, TLK1, TLK2, TNIK, TNK1, TNK2, TNNI3K, TP53RK, TRIB1, TRIB2, TRIB3, TRIM24, TRIM28, TRIM33, TRIO, TRPM6, TRPM7, TRRAP, TSSK1B, TSSK2, TSSK3, TSSK4, TSSK6, TTBK1, TTBK2, TTK, TTN, TUBB, TXK, TYK2, TYRO3, UHMK1, ULK1, ULK2, ULK3, ULK4, VRK1, VRK2, VRK3, WEE1, WEE2, WHR1, WNK1, WNK2, WNK3, WNK4, YES1, ZAP70

Column: pone.0160924.s002.xlsx-Raw-Gene_Name; pone.0160924.s002.xlsx-Normalized-Gene_Name
Caption: Unsupervised and supervised clustering of the 519 kinase genes (**S2 Table**)  Nanostring raw data.(XLSX)  Click here for additional data file
Genes (533): AAK1, ABL1, ABL2, ACVR1, ACVR1B, ACVR1C, ACVR2A, ACVR2B, ACVRL1, ADCK1, ADCK2, ADCK5, AKT1, AKT2, AKT3, ALK, ALPK1, ALPK2, ALPK3, AMHR2, ANKK1, ARAF, ATM, ATR, AURKA, AURKB, AURKC, AXL, BCKDK, BCR, BLK, BMP2K, BMPR1A, BMPR1B, BMPR2, BMX, BRAF, BRD2, BRD3, BRD4, BRDT, BRSK1, BRSK2, BTK, BUB1, BUB1B, CAMK1, CAMK1D, CAMK1G, CAMK2A, CAMK2B, CAMK2D, CAMK2G, CAMK4, CAMKK1, CAMKK2, CAMKV, CASK, CCL2, CDC42BPA, CDC42BPB, CDC42BPG, CDC7, CDK1, CDK10, CDK11A, CDK12, CDK13, CDK14, CDK15, CDK16, CDK17, CDK18, CDK19, CDK2, CDK20, CDK3, CDK4, CDK5, CDK6, CDK7, CDK8, CDK9, CDKL1, CDKL2, CDKL3, CDKL4, CDKL5, CERT1, CHEK1, CHEK2, CHUK, CILK1, CIT, CLK1, CLK2, CLK3, CLK4, CLTC, COQ8A, COQ8B, CPNE3, CSF1R, CSK, CSNK1A1, CSNK1A1L, CSNK1D, CSNK1E, CSNK1G1, CSNK1G2, CSNK1G3, CSNK2A1, CSNK2A2, DAPK1, DAPK2, DAPK3, DCLK1, DCLK2, DCLK3, DDR1, DDR2, DMPK, DSTYK, DYRK1A, DYRK1B, DYRK2, DYRK3, DYRK4, EEF2K, EGFR, EIF2AK1, EIF2AK2, EIF2AK3, EIF2AK4, EPHA1, EPHA10, EPHA2, EPHA3, EPHA4, EPHA5, EPHA6, EPHA7, EPHA8, EPHB1, EPHB2, EPHB3, EPHB4, EPHB6, ERBB2, ERBB3, ERBB4, ERN1, ERN2, FASTK, FASTKD1, FASTKD2, FASTKD3, FASTKD4, FASTKD5, FER, FES, FGFR1, FGFR2, FGFR3, FGFR4, FGFRL1, FGR, FLT1, FLT3, FLT4, FRK, FYN, G6PD, GAK, GAPDH, GRK1, GRK2, GRK3, GRK4, GRK5, GRK6, GRK7, GSK3A, GSK3B, GUCY2C, GUCY2D, GUCY2F, GUSB, HASPIN, HCK, HIPK1, HIPK2, HIPK3, HIPK4, HPRT1, HSPB8, HUNK, HUS1, IGF1R, IKBKB, IKBKE, ILK, INSR, INSRR, IRAK1, IRAK2, IRAK3, IRAK4, ITK, JAK1, JAK2, JAK3, KALRN, KDR, KIT, KSR1, KSR2, LATS1, LATS2, LCK, LIMK1, LIMK2, LMTK1, LMTK2, LMTK3, LRRK1, LRRK2, LTK, LYN, MAK, MAP2K1, MAP2K2, MAP2K3, MAP2K4, MAP2K5, MAP2K6, MAP2K7, MAP3K1, MAP3K10, MAP3K11, MAP3K12, MAP3K13, MAP3K14, MAP3K15, MAP3K19, MAP3K2, MAP3K20, MAP3K3, MAP3K4, MAP3K5, MAP3K6, MAP3K7, MAP3K7CL, MAP3K8, MAP3K9, MAP4K1, MAP4K2, MAP4K3, MAP4K4, MAP4K5, MAPK1, MAPK10, MAPK11, MAPK12, MAPK13, MAPK14, MAPK15, MAPK3, MAPK4, MAPK6, MAPK7, MAPK8, MAPK9, MAPKAPK2, MAPKAPK3, MAPKAPK5, MARK1, MARK2, MARK3, MARK4, MAST1, MAST2, MAST3, MAST4, MASTL, MATK, MELK, MERTK, MET, MINK1, MKNK1, MKNK2, MLKL, MOK, MOS, MST1R, MTOR, MUSK, MYLK, MYLK2, MYLK3, MYLK4, MYO3A, MYO3B, NEK1, NEK10, NEK11, NEK2, NEK3, NEK4, NEK5, NEK6, NEK7, NEK8, NEK9, NIM1K, NLK, NPR1, NPR2, NRBP1, NRBP2, NRK, NTRK1, NTRK2, NTRK3, NUAK1, NUAK2, OBSCN, OXSR1, PAK1, PAK2, PAK3, PAK4, PAK5, PAK6, PAN3, PASK, PBK, PDGFRA, PDGFRB, PDIK1L, PDK1, PDK2, PDK3, PDK4, PDPK1, PEAK1, PGK1, PHKG1, PHKG2, PIK3R4, PIM1, PIM2, PIM3, PINK1, PKDCC, PKMYT1, PKN1, PKN2, PKN3, PLK1, PLK2, PLK3, PLK4, PNCK, POMK, PRAG1, PRKAA1, PRKAA2, PRKACA, PRKACB, PRKACG, PRKCA, PRKCB, PRKCD, PRKCE, PRKCG, PRKCH, PRKCI, PRKCQ, PRKCZ, PRKD1, PRKD2, PRKD3, PRKDC, PRKG1, PRKG2, PRKX, PRP4K, PSKH1, PSKH2, PTK2, PTK2B, PTK6, PTK7, PXK, RAF1, RET, RIOK1, RIOK2, RIOK3, RIPK1, RIPK2, RIPK3, RIPK4, RNASEL, ROCK1, ROCK2, ROR1, ROR2, ROS1, RPS6KA1, RPS6KA2, RPS6KA3, RPS6KA4, RPS6KA5, RPS6KA6, RPS6KB1, RPS6KB2, RPS6KC1, RPS6KL1, RSKR, RYK, SBK1, SBK2, SBK3, SCYL1, SCYL2, SCYL3, SDHA, SGK1, SGK2, SGK3, SIK1, SIK2, SIK3, SLK, SMG1, SNRK, SPEG, SRC, SRMS, SRPK1, SRPK2, SRPK3, STK10, STK11, STK16, STK17A, STK17B, STK24, STK25, STK26, STK3, STK31, STK32A, STK32B, STK32C, STK33, STK35, STK36, STK38, STK38L, STK39, STK4, STK40, STKLD1, STRADA, STRADB, STYK1, SYK, TAF1, TAF1L, TAOK1, TAOK2, TAOK3, TBCK, TBK1, TEC, TEK, TESK1, TESK2, TEX14, TGFBR1, TGFBR2, TIE1, TLK1, TLK2, TNIK, TNK1, TNK2, TNNI3K, TP53RK, TRIB1, TRIB2, TRIB3, TRIM24, TRIM28, TRIM33, TRIO, TRPM6, TRPM7, TRRAP, TSSK1B, TSSK2, TSSK3, TSSK4, TSSK6, TTBK1, TTBK2, TTK, TTN, TUBB, TXK, TYK2, TYRO3, UHMK1, ULK1, ULK2, ULK3, ULK4, VRK1, VRK2, VRK3, WEE1, WEE2, WHR1, WNK1, WNK2, WNK3, WNK4, YES1, ZAP70
